Source: Rummagene, which extracts columns of genes from supplementary tables. Genes are given as human symbols even where the study used another organism, and not in the table's order.

Genes (7): CD22, CD19, TF, ERBB2, CD33, TNFRSF17, TNFRSF8
Column: main.nxml--Target
Caption: ADCs are approved for solid tumor cancers, and seven are approved for hematologic malignancies (**Table 2**)  FDA-approved ADCs (as of November 2022)HER2Nectin-4Trop-2TFFRαCD33CD30CD22CD79bBCMACD19

Paper: PMC9931885
